Paper: PMC3545952
Gene lists read by software from the paper's tables and supplementary files (Rummagene). Names were converted to human gene symbols, whatever the organism studied; row order is not kept.

Column: pone.0054319.s006.doc-0-Unnamed_1
Caption: to obesity and its co-morbidities were found in these miRNAs (table 3). In the **table S6**  Target mRNAs of the microRNAs with differences in expression between responders and non-responders to the energy-restricted. (DOC)  Click here for additional data file
Genes (107): IL10RB MAP3K4 MAP3K3 CCL24 PNLIP ACAD8 PLA2R1 LIPH IGF2 TNF IGF1 PLIN2 PNPLA3 PLB1 ACSL1 APOL5 LIPE NR3C1 HAT1 CCL20 NFAT5 APOO SLC27A2 ELOVL3 LIPA FABP3 PPARGC1A CD36 ACSL6 MC4R HDAC10 ELOVL4 LIPG CRTC2 VLDLR HDAC9 HIF1A CCL4L1 FABP7 DAGLB LRP8 PEX19 CPT2 DGKH CCL4 FRZB G6PC2 ELOVL1 HDAC8 ADRA1A VEGFB APOOL IGFL2 PLA2G4B ISL1 ACOX3 GK5 PDK3 CCRL2 SCP2 ACOX2 SREBF1 DNMT1 CREBBP LPL MC3R SIGLEC6 APOF ERLIN2 VEGFC HDAC2 IL33 SIRT5 IGFBP1 PPARG SIGLEC5 APOL3 CCL18 GNB5 VEGFD GDPD4 ELOVL5 GCLC APOL2 ACAT1 HDAC1 IL33R INSR NPAS3 PCK2 SLC27A3 IGFBP6 MAP4K5 NAXE HDAC6 GPR34 FABP4 IL20 CXCR6 FFAR3 LRP6 PPARD TNFAIP6 PKIB RBP5 FADS6 IGF2BP1
